Paper: PMC6624888
Gene lists read by software from the paper's tables and supplementary files (Rummagene). Names were converted to human gene symbols, whatever the organism studied; row order is not kept.

Column: 40104_2019_360_MOESM2_ESM.xlsx-40104_2019_360_MOESM2_ESM-Symbol
Caption: yak testis, next we conducted transcriptomic profiling of testes from 3, 5, 8, and **2**  Table S2. Comparative analysis of transcriptomes between 5 and 8 months old yak testes. (XLSX 989 kb)
Genes (1778): ABCA9, ABCB4, ABCB9, ABCC4, ABCD3, ABCE1, ABCF3, ABHD4, ABHD6, ABI2, ABL2, ABLIM1, ACAA1, ACACA, ACAD8, ACCS, ACO2, ACP6, ACRV1, ACSBG2, ACSL6, ACSM1, ACTG2, ACTL7A, ACTL7B, ACTL9, ACTN1, ACTN3, ACTR2, ACVR1, ACVR1B, ADAM10, ADAM15, ADAM8, ADAMTS1, ADAMTS2, ADAMTS6, ADAMTS9, ADAMTSL2, ADAT1, ADCY4, ADCY9, ADD1, ADGRF5, ADGRG1, ADGRL2, ADGRV1, ADI1, AFF1, AFG2A, AGAP1, AGL, AHCYL1, AIFM1, AJUBA, AK1, AKR1A1, ALDH16A1, ALDH1A2, ALDH4A1, ALG13, ALKBH5, ALOX5, ALPK2, AMBRA1, AMH, AMPD2, AMT, ANGPT4, ANGPTL6, ANKH, ANKRD26, ANKRD27, ANKRD33, ANKRD35, ANKRD6, ANKZF1, ANLN, ANO3, ANP32E, ANXA11, ANXA4, AOC1, AP1B1, AP1G1, AP1G2, AP1S1, AP2A2, AP3D1, AP5B1, AP5S1, API5, APOB, APOBR, APP, APPL2, APTX, AR, ARAP2, ARCN1, ARFGAP1, ARFGAP3, ARFGEF1, ARFGEF2, ARHGAP22, ARHGAP25, ARHGAP30, ARHGAP31, ARHGAP33, ARHGAP36, ARHGDIB, ARHGEF10L, ARHGEF11, ARHGEF9, ARID2, ARID3B, ARID5B, ARL9, ARMC12, ARMCX1, ARNT, ARRDC3, ARSL, ARX, ASTN1, ASXL1, ATAT1, ATF3, ATF6B, ATF7, ATG13, ATG16L1, ATG5, ATG9A, ATOSA, ATP2B1, ATP2B2, ATP2B4, ATP5F1C, ATP6AP1, ATP6V1E1, ATP9A, ATPAF1, ATR, ATXN2, ATXN2L, ATXN3, AVPR1A, AZIN2, B2M, B3GNT4, B4GALT4, B4GAT1, BAG6, BAHD1, BAIAP2, BANP, BAZ1B, BBS12, BBS2, BBS4, BCAN, BCAR1, BCAS1, BCAT2, BCL11A, BCORL1, BEST1, BGN, BHLHE40, BID, BIN1, BIN3, BIRC6, BLTP2, BMP1, BMP4, BNC1, BPIFA1, BRD10, BRD8, BRWD3, BTBD2, BTBD3, BTD, BUD13, C1QA, C1QB, C1QC, C1RL, C2CD5, C7, CA12, CA3, CACNA1D, CACNA1S, CACNB2, CALU, CAMKV, CAMLG, CAMSAP2, CAMTA2, CAP2, CAPRIN2, CARD11, CARF, CASK, CASKIN2, CAT, CBFA2T3, CBX1, CC2D1A, CCAR1, CCAR2, CCDC107, CCDC110, CCDC117, CCDC120, CCDC121, CCDC124, CCDC125, CCDC13, CCDC175, CCDC186, CCDC40, CCDC77, CCDC8, CCDC83, CCDC85A, CCDC88C, CCDC89, CCDC91, CCDC92, CCKBR, CCL5, CCNG1, CCNG2, CCRL2, CCT3, CCT5, CCT8, CD14, CD151, CD163, CD1E, CD248, CD3D, CD3E, CD3G, CD44, CD48, CD74, CD81, CD8A, CD96, CD99, CD99L2, CDC14A, CDC25B, CDH10, CDH24, CDHR1, CDK1, CDK2, CDK5RAP3, CDK9, CDKL3, CDO1, CDON, CECR2, CELF2, CEMIP2, CENPQ, CEP112, CEP152, CEP164, CEP250, CEP63, CEP70, CEP85, CEP85L, CERKL, CERS5, CETN1, CFAP206, CFAP210, CFAP36, CFAP44, CFAP52, CFAP61, CFAP97, CFL1, CGN, CHCHD3, CHD1L, CHD3, CHD6, CHL1, CHN1, CHRNA4, CHST10, CHST3, CIAPIN1, CIDEC, CIP2A, CLASP1, CLASP2, CLCN3, CLEC14A, CLINT1, CLIP3, CLMN, CLPTM1, CMC4, CMTR1, CNBP, CNOT12, CNOT2, CNP, CNRIP1, CNTLN, CNTNAP1, COG2, COL11A2, COL1A1, COL1A2, COL21A1, COL28A1, COL3A1, COL4A1, COL4A5, COL5A2, COL6A1, COLEC11, COLGALT2, COPS6, CORO1A, COTL1, CPD, CPLX3, CPQ, CPT2, CRABP2, CRB1, CREM, CRHR1, CRHR2, CRTAP, CRYGS, CSDC2, CSF2RA, CSK, CSKMT, CSRP1, CSRP3, CST7, CSTF2T, CTCF, CTDP1, CTDSP2, CTNNA1, CTNNA2, CTSD, CTSK, CTSS, CTSW, CUBN, CUEDC2, CUL2, CUL9, CWF19L1, CXADR, CXCL10, CXCL9, CYFIP2, CYGB, CYLC2, DAAM1, DAB2, DAG1, DAP, DAPK1, DBNL, DCAF11, DCAF15, DCAF17, DCAF6, DCDC2B, DCN, DCTN1, DCTN2, DCTN6, DCUN1D4, DDB1, DDX17, DDX18, DDX39B, DDX3X, DDX41, DDX6, DECR2, DEGS2, DENND10, DENND2A, DENND2B, DENND3, DENND4A, DENND4C, DEPDC1B, DES, DGCR2, DGKA, DGKK, DGKZ, DHRS1, DHX33, DHX35, DIAPH1, DIS3, DISP1, DISP3, DKC1, DKK3, DLG1, DLG4, DLGAP3, DLL4, DMBT1, DMTF1, DMWD, DNAAF5, DNAH14, DNAH9, DNAI7, DNAJB1, DNAJB5, DNAJB7, DNMT1, DNMT3A, DNPEP, DOCK10, DOCK4, DOCK7, DOK1, DOLPP1, DPF1, DPH2, DPP8, DPT, DPYSL2, DSEL, DSN1, DSP, DSTYK, DTD1, DTHD1, DTNA, DTNBP1, DTX3, DYRK1A, DZIP3, E4F1, ECM1, ECM2, ECSIT, ECT2L, EDC4, EDEM3, EDNRA, EEF1D, EEF1G, EFEMP2, EFHD2, EFNA4, EFNB2, EFTUD2, EIF2AK3, EIF2AK4, EIF2B4, EIF3M, ELAC2, ELAPOR2, ELF2, ELMO2, ELP2, ELP3, EMC10, EMC4, EMID1, EMILIN1, EMILIN2, EML1, EML3, EML4, ENC1, ENDOG, ENGASE, ENO3, ENPP2, ENPP5, ENTREP3, EOMES, EPC1, EPHA4, EPHX1, EPHX2, EPN1, ERAP1, ERCC4, ESYT3, ETFA, ETV1, EVC2, EXOC2, EXOC6, EXOC7, EYA3, EZH1, EZR, F10, F3, FADS1, FADS2, FAM114A1, FAM133B, FAM13B, FAM161A, FAM171B, FAM184A, FAM229A, FAM234A, FANCD2, FANCM, FARSB, FASN, FAT1, FAT4, FAU, FBH1, FBLN1, FBLN5, FBRS, FBXL16, FBXL4, FBXL5, FBXO24, FBXO34, FBXO41, FBXO44, FBXO46, FBXW12, FBXW2, FCGBP, FCGRT, FCHSD2, FCN1, FDPS, FDX1, FEM1A, FER1L5, FERMT1, FERMT2, FES, FEZF2, FGF17, FGFR1, FGFR2, FGFRL1, FGL1, FHIP2A, FHL1, FKBP10, FKBP9, FKRP, FLACC1, FLRT1, FMNL2, FMO1, FMOD, FMR1, FN1, FNBP1, FNBP1L, FNDC4, FOXO4, FOXP3, FPGT, FREM2, FRMD3, FRS2, FRY, FSD1, FSTL1, FTL, FUCA1, FUT8, FUZ, FXR1, FYCO1, FYRD1, FZD7, GABBR1, GABPB2, GABRD, GALK2, GALNT11, GALNT13, GALNT18, GANAB, GAREM1, GARIN2, GARIN4, GARRE1, GAS2L1, GASK1B, GATA3, GATA4, GCC2, GDAP1, GDE1, GDI1, GET4, GGT6, GLRX5, GLUD1, GLYR1, GM2A, GMPR2, GMPS, GNA13, GNL2, GNPTG, GOLIM4, GOLM2, GOSR1, GOT1, GOT2, GPANK1, GPC1, GPM6B, GPR161, GPX8, GRHPR, GRIA1, GRID1, GRIP2, GRK2, GSAP, GSG1, GSKIP, GSR, GSTK1, GSTZ1, GTF2I, GTF3C1, GTPBP1, GUCY2C, GULP1, GZF1, GZMK, GZMM, HACE1, HACL2, HADHA, HAUS5, HBP1, HBS1L, HCLS1, HCN3, HCST, HDAC5, HDAC9, HDDC2, HDLBP, HEATR5A, HECTD1, HELLS, HERC5, HGS, HHIP, HIBADH, HIC2, HIPK3, HK1, HMCES, HMGB3, HNRNPH1, HNRNPM, HOPX, HPRT1, HPS3, HPS5, HS1BP3, HSD17B10, HSD17B4, HSD17B8, HSF2, HSPA12B, HSPA4, HSPB8, HTRA1, HUWE1, HYCC2, HYKK, HYOU1, IDO1, IFI6, IFIH1, IFIT5, IFNG, IFT140, IGF2BP2, IGFBP7, IGFN1, IGSF1, IGSF5, IGSF9, IKZF2, IKZF3, IL10RB, IL2RG, IL32, ILF2, ILK, ILKAP, IMMT, INIP, INPP4A, INPP5A, INPPL1, INSL3, INTS10, INTS11, INTS14, INTS7, INVS, IQGAP2, IRF1, ITGA10, ITGA4, ITGAD, ITGB2, ITM2C, ITSN1, IWS1, JADE2, JADE3, JAK1, JAK2, JAM3, JAZF1, JUP, KANK1, KAT2B, KATNB1, KBTBD4, KCNJ8, KCTD2, KCTD20, KDM3A, KDM4C, KDM6A, KDSR, KHDC4, KHNYN, KHSRP, KIAA0513, KIAA1217, KIAA1671, KIF18B, KIF20B, KIF21A, KIF2A, KIF2C, KIF3B, KLC1, KLF4, KLHL1, KLHL11, KLHL13, KLHL27, KLHL28, KLHL7, KLHL8, KMT2A, KRAS, KSR1, KTN1, LAGE3, LAMA3, LAMA4, LAMC3, LAMP2, LAMP3, LAPTM5, LARGE1, LARP4B, LARS1, LAS1L, LCK, LCP1, LCP2, LDB2, LDHAL6B, LDHB, LDLR, LEMD3, LENG8, LGALS1, LGALS3BP, LGI4, LIFR, LIG1, LIME1, LLGL1, LMF2, LMOD2, LNPK, LRFN4, LRP3, LRRC36, LRRC41, LRRC45, LRRFIP1, LRRK2, LRRN2, LRWD1, LSG1, LSM11, LSP1, LTBP1, LTBR, LTF, LUM, LUZP2, LYPLAL1, MADD, MAEA, MAN2A1, MAN2A2, MAN2C1, MANEAL, MAOB, MAP3K11, MAP3K13, MAP3K3, MAP3K6, MAP3K7, MAP4K4, MAP7D3, MAPK8, MAPK8IP1, MAPKBP1, MAPRE3, MAPT, MARK2, MARK3, MARK4, MARVELD2, MASTL, MAT2A, MAT2B, MATN2, MATR3, MAZ, MBD1, MBNL1, MBOAT7, MCRS1, MDN1, MECOM, MED14, MED23, MED25, MED6, MEIS2, MELK, MEOX2, MESP1, METAP2, METTL1, METTL9, MFAP4, MFF, MFSD11, MFSD8, MGLL, MGP, MIA2, MIB2, MIEF1, MIER2, MIGA1, MINPP1, MITF, MKNK2, MKS1, MLEC, MLF2, MLLT10, MLX, MMAA, MMP15, MMP2, MMS19, MMUT, MOCOS, MORC4, MORF4L2, MOSPD2, MPP1, MPST, MRO, MRPL28, MRPS10, MRPS2, MSH3, MSH5, MSH6, MSN, MST1, MTAP, MTFR1, MTFR1L, MTHFD1L, MTHFR, MTMR11, MTMR12, MTMR14, MTMR2, MTMR4, MTRR, MTUS2, MVB12B, MVP, MX1, MYADM, MYBBP1A, MYBPC1, MYH10, MYH9, MYL6, MYL6B, MYLK, MYO16, MYO18B, MYO1F, MYO1G, MYO7B, MYOT, NAA50, NABP1, NADK2, NARS1, NBL1, NCALD, NCAPD2, NCBP3, NCEH1, NCF1, NCK1, NCOA4, NCOA6, NCOA7, NDRG2, NDUFAF1, NDUFAF5, NDUFB8, NDUFS5, NECAB3, NECAP1, NEDD4L, NEDD9, NEFH, NEIL1, NELFCD, NEMP2, NEURL4, NF1, NFATC2IP, NFIC, NFIX, NFKB1, NHERF1, NHERF2, NHSL1, NIBAN1, NIBAN2, NIPAL3, NISCH, NKG7, NOL3, NOMO2, NOTCH1, NOTCH2, NOTUM, NPC1, NPC2, NR1H2, NR1H3, NR2F6, NRF1, NRP2, NSFL1C, NSUN7, NT5E, NTAQ1, NTMT1, NTNG1, NTRK2, NUCB1, NUMA1, NUMB, NUP205, NUP37, NUP98, NXF3, NXN, NXT1, OAS2, ODAD1, OGDH, OLFML2A, OLFML2B, OLR1, OMA1, OPLAH, OS9, OSBP2, OSBPL6, OSBPL9, OSER1, OTOS, OTUD4, OTUD5, OXR1, P2RX5, P2RY6, P3H3, P4HA1, P4HB, PABPC1L, PAK1, PALM2AKAP2, PAM, PAM16, PAMR1, PANK2, PAPOLA, PAPOLG, PAQR7, PARD6A, PARG, PARP10, PARP12, PARP2, PARP6, PARP9, PARVG, PATJ, PAX5, PAXBP1, PBRM1, PBX3, PCBP2, PCCB, PCDH7, PCF11, PCGF1, PCNX1, PCYT2, PDAP1, PDCD4, PDE1A, PDE4D, PDE6C, PDGFB, PDGFRA, PDLIM3, PDRG1, PDZD4, PDZD8, PDZRN3, PEG10, PENK, PEX5, PEX5L, PFDN5, PFKFB4, PFKP, PGAM1, PGAM2, PGAP2, PGD, PGK1, PHKA1, PHKB, PHLDA2, PHOSPHO1, PHTF1, PI3, PI4KB, PIAS2, PIAS3, PICALM, PIGB, PIGF, PIGN, PIK3C2A, PIK3CG, PIK3R3, PIP4K2B, PITPNM1, PITRM1, PIWIL1, PKD2L1, PKM, PKMYT1, PKP1, PLA2G1B, PLBD2, PLCB3, PLCZ1, PLD1, PLD5, PLEKHB1, PLEKHG4, PLEKHM2, PLEKHO1, PLPPR4, PLPPR5, PLXDC2, PLXNA3, PLXNA4, PMEL, POGLUT2, POLB, POLD1, POLH, POLR1B, POLR2B, POLR2E, POLR2H, POLR3E, POLRMT, POMGNT1, POP1, PORCN, PPARD, PPARG, PPARGC1B, PPCS, PPFIA2, PPFIBP1, PPIP5K1, PPM1K, PPP1CA, PPP1R12A, PPP1R13B, PPP1R13L, PPP1R2, PPP1R3C, PPP2CA, PPP3CA, PPP3CB, PPP4C, PPP4R3A, PPP6R3, PPT2, PPWD1, PQBP1, PRAM1, PRDM15, PREB, PRELID1, PRELID3B, PRICKLE2, PRKACB, PRKD1, PRL, PRMT5, PRNP, PRPS1L1, PRPSAP2, PRR12, PRR15, PRRC1, PRRC2C, PRSS12, PRSS2, PRSS23, PSAP, PSAT1, PSMA6, PSMB8, PSMC3IP, PSMD10, PSMD12, PSMD6, PSME1, PSME3, PSORS1C2, PSTPIP2, PTBP1, PTBP2, PTGDS, PTH1R, PTK2, PTK6, PTPRA, PTPRC, PTPRG, PTRH2, PUDP, PUM1, PUS3, PWP2, PXK, PYGM, QRICH1, QRICH2, QTMAN, R3HDM2, RAB2B, RAB3GAP1, RAB3IL1, RAB6A, RAB7B, RABGAP1, RABGAP1L, RAC2, RACK1, RAD51C, RAD54L, RAI14, RAMP1, RANGRF, RAP1GDS1, RAPGEF1, RAPGEF3, RARG, RASGRF1, RASGRF2, RASL10B, RASL12, RBBP4, RBBP6, RBFOX2, RBM10, RBM15, RBM26, RBM28, RBM4B, RBM7, RBMS1, RBMX, RDM1, RDX, RECQL4, REEP5, RELCH, REN, REPS1, RFK, RFX4, RFX7, RGS1, RGS3, RGS6, RHOQ, RHOT1, RIBC2, RIC1, RIPOR1, RITA1, RMDN1, RMND5A, RMND5B, RNF111, RNF128, RNF13, RNF220, RNMT, RNPEPL1, ROGDI, ROPN1, ROS1, RPL10, RPL10A, RPL11, RPL12, RPL13, RPL13A, RPL14, RPL17, RPL22, RPL26, RPL27, RPL27A, RPL29, RPL32, RPL37, RPL3L, RPL4, RPL6, RPL7A, RPL8, RPL9, RPN2, RPP38, RPP40, RPS12, RPS14, RPS18, RPS19, RPS2, RPS20, RPS27, RPS27A, RPS3A, RPS4X, RPS5, RPS6, RPS6KC1, RPS7, RPS8, RPS9, RPSA, RPTOR, RRP12, RSF1, RSRP1, RUSC2, RUVBL1, RUVBL2, RXRA, S1PR3, SACK1H, SAE1, SAMD15, SAMD4B, SAP130, SASH3, SAXO1, SAXO4, SBSN, SCAMP1, SCARA3, SCARB2, SCFD1, SCG2, SCLY, SCP2D1, SDAD1, SDCBP, SDHC, SEC11A, SEC14L2, SEMA4D, SEMA6D, SEMA7A, SENP3, SEPSECS, SEPTIN12, SEPTIN4, SEPTIN6, SEPTIN7, SEPTIN8, SERBP1, SERF2, SERGEF, SERPINA5, SERPINC1, SERPINH1, SERTAD4, SETDB1, SETDB2, SFI1, SFMBT2, SFXN4, SGK1, SGMS2, SGO2, SGPP1, SGSM2, SH2D3C, SH3BGRL, SH3GL2, SH3PXD2B, SH3RF1, SH3TC2, SHANK3, SHTN1, SIDT2, SIRT1, SIX5, SKI, SKIC2, SLC12A4, SLC12A5, SLC12A8, SLC13A1, SLC16A6, SLC22A4, SLC25A11, SLC25A22, SLC25A41, SLC26A11, SLC29A2, SLC2A2, SLC2A4RG, SLC30A3, SLC34A1, SLC34A2, SLC35E1, SLC35H1, SLC37A4, SLC38A12, SLC39A10, SLC39A13, SLC43A3, SLC44A2, SLC46A1, SLC4A3, SLC4A7, SLC5A3, SLC67A2, SLC6A17, SLC6A8, SLC7A3, SLC7A5, SLC9A8, SLCO1A2, SLFN14, SLITRK1, SMARCA1, SMARCAD1, SMARCC2, SMARCE1, SMC1B, SMCHD1, SMOX, SMTN, SMYD4, SMYD5, SNCAIP, SNRNP27, SNRPB, SNW1, SNX16, SNX30, SOCS7, SOHLH1, SON, SORBS2, SORBS3, SORT1, SP100, SP2, SPACA1, SPAG4, SPAG9, SPAM1, SPARC, SPARCL1, SPATA18, SPATA22, SPATA3, SPDYC, SPG7, SPI1, SPIN1, SPINK2, SPN, SPSB3, SRCAP, SREBF1, SRP68, SRPK2, SRSF10, SRSF11, SRSF4, SRSF5, SS18, ST3GAL5, ST6GALNAC2, ST6GALNAC6, ST7, STAMBP, STAR, STAT1, STAT4, STAU1, STBD1, STC1, STIM1, STK36, STMN2, STOX1, STRA6, STRC, STT3A, STX6, SUCO, SUOX, SUPT5H, SUPT7L, SVIL, SYCE2, SYNC, SYNGAP1, SYNJ2, SYTL2, TACC2, TADA2B, TAF6L, TANGO2, TANGO6, TAPBPL, TBC1D10A, TBC1D2, TBC1D25, TBCB, TBX6, TBXAS1, TCF4, TCOF1, TCTN3, TECPR2, TEKT1, TENM2, TERF2IP, TEX14, TEX2, TEX30, TFAP2D, TFCP2, TFDP2, TFEB, TGIF1, TGM1, TGOLN2, THBS3, THOC6, TIE1, TIMP2, TIMP3, TIPARP, TJP2, TJP3, TKT, TKTL1, TMBIM4, TMCC1, TMED3, TMEM115, TMEM121, TMEM131L, TMEM14A, TMEM175, TMEM184C, TMEM185A, TMEM185B, TMEM187, TMEM214, TMEM237, TMEM254, TMEM256, TMEM41B, TMEM43, TMEM59, TMEM86B, TMEM9, TMEM94, TMEM97, TMPO, TMPRSS15, TMUB2, TNFRSF25, TNNI3, TNRC6A, TNS1, TOB2, TOP2A, TOP3B, TOPORS, TOX, TOX2, TP53BP2, TP53I13, TP73, TPCN1, TPD52L2, TPI1, TPM1, TPST1, TPT1, TPX2, TRAF7, TRAIP, TRAK1, TRAPPC1, TRAPPC13, TRAPPC8, TRAPPC9, TREML2, TRIB2, TRIM21, TRIM3, TRIM55, TRIM56, TRIM59, TRIM65, TRIO, TRIP12, TRMT10C, TRMT13, TRMT1L, TROAP, TRPM2, TRPM3, TRPV4, TSC1, TSLIG1, TSLIG3C, TSPAN5, TSPYL1, TSPYL2, TSSK1B, TSSK4, TTC38, TTC7B, TUBB4A, TUBD1, TUBGCP6, TULP3, TUT7, TXNDC2, TXNDC5, TXNIP, UAP1, UBA1, UBA7, UBAP2, UBAP2L, UBC, UBD, UBE2C, UBE2G2, UBE2M, UBE2Q2, UBE2QL1, UBE3C, UBE4B, UBOX5, UBP1, UBQLN1, UBQLN2, UBXN11, UFC1, UHRF2, ULK2, UNC45A, UNC5B, UPF1, UPF3B, UPK1A, USE1, USF1, USH2A, USHBP1, USP28, USP34, USP4, USP42, USP47, USP7, UTP14A, UTP6, VAMP5, VAT1, VAV1, VCAN, VDAC2, VEZT, VIM, VMP1, VNN1, VPS33B, VPS45, VPS54, VPS72, VPS8, VSIG1, VWA7, WASF2, WASHC2C, WBP11, WDFY1, WDFY3, WDHD1, WDR20, WDR25, WDR47, WDR59, WDR90, WDR91, WFS1, WLS, WNK1, WNT6, WNT7A, WRNIP1, WSB1, XRCC4, XRCC6, XRN1, YJU2B, YLPM1, YTHDF1, YTHDF2, YWHAE, YWHAZ, ZAP70, ZBTB2, ZBTB4, ZBTB7A, ZC3H10, ZC3H12A, ZC3H18, ZC3H7A, ZC3H7B, ZC3HAV1L, ZCCHC3, ZDHHC1, ZDHHC2, ZDHHC7, ZDHHC9, ZEB2, ZFAND4, ZFAND6, ZFC3H1, ZFHX3, ZFP1, ZFP90, ZFX, ZFYVE27, ZKSCAN8, ZMAT1, ZMYM4, ZMYND10, ZMYND11, ZNF140, ZNF175, ZNF182, ZNF189, ZNF214, ZNF318, ZNF32, ZNF335, ZNF366, ZNF384, ZNF385B, ZNF414, ZNF436, ZNF449, ZNF462, ZNF512, ZNF565, ZNF668, ZNF687, ZNF711, ZNF770, ZNF774, ZNFX1, ZP3, ZSWIM8, ZZEF1
